Paper: PMC7974525
Gene lists read by software from the paper's tables and supplementary files (Rummagene). Names were converted to human gene symbols, whatever the organism studied; row order is not kept.

Column: jcav12p2122s2.xlsx-Table_S3-Unnamed_1; jcav12p2122s2.xlsx-Table_S6-Table_S6_Multivariate_survival_analysis_results_of_UXT-AS1_co-expression_genes
Caption: Supplementary tables  Click here for additional data file
Genes (884): RELT, PTH1R, SCNN1D, NFKBID, EPRS1, SOS1, AQR, LBH, MYO1G, CHIC2, UQCRC2, NCF1, RNASEH1, LRBA, GIMAP1, CRYGS, POTEE, NBPF1, GNGT2, POT1, GSPT1, MEF2B, LCAT, MCMDC2, ATRX, TTPAL, RB1CC1, ASMT, KMO, RHCE, EXOC4, ARFGEF2, AGBL5, TIMP1, LARS1, OCM, ARRDC5, NCF4, PKP4, DDI2, EVL, AGER, RAMP2, POMK, B3GALNT2, CD300C, RAB10, LCTL, LYL1, HECTD1, NDFIP2, ABI3, ERLIN2, GPAT3, AKIRIN2, TNFRSF4, PDE7A, CD48, RNF40, TAF5L, TRIM22, LMBR1L, SOWAHD, LRRC25, GMIP, LAIR1, CERS6, CLK3, KIAA1549, ARHGAP35, NUDT21, NETO1, PLEKHO1, MBD4, TEX261, CXCR4, VPS13B, NUP133, TMEM204, JAK3, ATP9A, NARS1, CHFR, SMC3, CSNK1A1, TAFA3, WTAP, NLRP3, SH3TC2, MYL10, NCOA2, MTOR, SAT1, LMBR1, IL11RA, TTI1, LACTB, ANK3, TREM1, UBXN2B, OMG, KLHDC10, ERMP1, SENP8, FGD2, ST3GAL6, GPR183, SLC8B1, GH1, PHKB, USP34, CDK6, COG5, SF3B3, CIB3, RUBCNL, ZFP91, ECSCR, SLC30A9, PALS1, CMTM2, C19orf38, ANAPC1, FGD3, RAC2, ATP1B3, TFEB, DDX1, IZUMO1R, MRPS27, UCP2, HIF1AN, MYO5B, TNFSF12, DLD, HSPB2, APLF, DCAF17, PPARA, CCDC194, CELA1, MFN2, SLC30A6, RHBDD1, BRINP1, USP7, GTF3C2, PLEKHF1, COX4I2, UGGT1, AK5, GMFG, UBN1, ZNF155, ANKRD33B, P2RY8, RNF20, ATG16L2, CAPN3, THOC2, LAT, ALMS1, SYCE3, WAPL, ADPGK, PTCRA, AGAP1, SYNJ2BP, ARHGAP9, CDC42BPA, IARS1, ZDHHC5, ARRB2, USP9X, CD300LF, WASHC3, SEZ6L2, IPO8, PPP3CC, ZNF468, APBB1IP, CPB2, RASL11A, APOBEC3G, ISCU, PATL2, UBR4, AIF1, LPCAT3, C1orf87, GTSF1L, DCTN1, FAM110B, CNOT1, MFNG, HEATR1, UAP1L1, TSLIG3B, ADAM20, API5, MCOLN2, CTNND1, BRICD5, PATJ, LARP1, PREPL, SLAMF6, CCNB3, UTP14A, CPT1A, ARHGEF28, KIF3B, HK3, PPM1M, ZBTB42, PIK3R6, KLHL12, TBC1D10A, STRADA, IGFBP7, SLC15A3, NARF, CRLF3, SAP130, TGOLN2, ANKRD55, DHX29, ZNF709, HCFC1, LPXN, CDC23, IRAG2, HADHB, COPG2, CSNK1G3, COA7, STAC3, HCK, PDIK1L, STRN, CD52, SRGN, NMNAT1, CADPS2, SHPRH, CARD16, ETV3L, TMEM209, SLC24A4, TAF1, APOBEC3D, MTFR1, PXMP4, SIT1, SNX20, BIN2, NFXL1, TRIM44, TMEM245, PARVG, LTB, TRAF1, SMC1A, RNF175, ZNF525, GTF2I, ELP1, GNG8, PSMA8, MAP4K1, HLCS, EIF3CL, FCGBP, EVI2B, TRPV2, DCSTAMP, TMSB15A, EIF3C, ZNG1B, UBE3C, IFI30, B3GALT2, KLHL27, ZFR, BFSP2, TOMM70, TMEM185B, KLF3, MARCO, SHISAL2A, PDHA1, VPS41, LGMN, CCDC28B, BCL2A1, TASOR2, PALD1, NRROS, MAGEB17, RGS19, PANK1, MAP3K7CL, APOOL, DCAF15, DPEP2, RHOG, LUZP1, PSTPIP1, TMEM184C, ZNF320, SMARCC1, OVGP1, VIRMA, CD63, MTIF2, TIRAP, LILRA2, ASXL2, POU6F1, RASAL3, SMCO3, RIN3, DCLRE1A, TNPO3, ADCY4, SLC7A1, CD27, EHHADH, SPI1, PDE6G, NNMT, SARNP, TRIP11, SLC25A14, DGKA, OSBP, ZNF385A, DPYD, SELPLG, ZNF266, CD300A, TIPE2, KCNE5, SLC39A9, MED26, NLRC4, RGS10, IRF8, CD3D, DHFR2, GLIPR2, BTRC, ARID5A, BAZ2B, ANKDD1A, LNX2, NT5C2, CTCF, MICAL1, TWIST1, DDX4, GCSAM, ABCC2, NAP1L1, IL3RA, CHRNA10, ICAM2, PHF6, BIRC6, PDS5A, GLIPR1, NLN, CYBA, WRN, DDX46, SOCS1, HOOK1, AURKC, BTG1, RNF141, FES, ARFGEF1, SPG11, CLPB, CLEC2D, GOLGA4, NPHP3, AZIN2, HOXD8, MYO1F, TAMALIN, CD53, NFKBIE, WDR31, PMM2, SLA, CBR3, ZGLP1, GC, ZFAND5, TREM2, PDPK1, RBP5, IFNGR1, CLEC2B, ZC3H13, SLC13A1, VAPB, MED10, CEP104, DHX9, GPR132, CENATAC, ZW10, BCOR, PHKA1, PUM2, ARL6IP4, ZKSCAN1, SBF2, CYTH4, ZC3H14, BTK, RBBP5, CD37, NFAT5, PRR3, NME8, BCL2L2, DHTKD1, CPNE3, CLCN5, PCOLCE, ADNP, DDB1, ANKRD17, PLAC9, C22orf15, NRBF2, COQ7, VENTX, SCIMP, C1orf162, IPO9, RNF122, STIMATE-MUSTN1, DHX57, EHF, TGM3, KIAA1958, HIGD1B, GBF1, PTPN6, PPP1R9B, SKP2, NUP205, PRKAR2A, SPAST, RANGRF, UTP20, CYTIP, PPHLN1, THEMIS2, TAF7L, GATD3, STK38, PABPC3, SKIC3, GBGT1, AP1G1, LRPPRC, FXYD7, ZAP70, IMMT, TAAR1, EVI2A, CEACAM21, MSH3, DCAF1, SEC24C, ICOSLG, PHF14, PCED1B, ZNF146, U2AF1L4, ERMN, RGS9BP, CD4, BGN, PCYOX1, FAM209B, PTTG2, SERPINB10, MICB, PURG, ERI2, CCND3, NINJ1, CLEC4A, OR5K2, ATP8B3, INCENP, PEAK3, PTPRF, YAF2, FCGRT, CD99, YAP1, INO80, CSNK2A3, DHX58, POLR1A, RAB33A, DLAT, ITGAM, JADE3, MARVELD2, MYO9B, MSH2, OPHN1, HAVCR2, APOBEC3H, LSP1, JPT2, NSMCE3, CTPS2, ARMS2, DPH6, THY1, C1orf54, SEMA4F, C2CD5, BTBD8, GANAB, VCPKMT, DYNC1H1, MARF1, ZNF619, SETSIP, ID1, PRKDC, GNB3, KNOP1, SMIM3, CORO7, IDE, HSH2D, HOXD3, IFFO1, BTBD19, PPP6R3, NSD1, NOX4, MMP9, TCAF1, FGR, LIMD2, IL27RA, OTOA, NUBPL, GJA4, HVCN1, AOC2, ZNF28, SPATC1, SAP25, YLPM1, DYNLT5, VMP1, MBD5, SFMBT1, GSC, PPIG, TM9SF4, DARS2, SLAMF1, S1PR4, PKN2, IPO11, ANKLE1, PDIA6, GOT1, MEI1, SMIM43, MAX, KCNAB2, CRTAM, GRHL2, CHAMP1, HSDL2, AGL, HMGN3, ADPRHL1, B4GALNT1, TNPO1, LY96, NFS1, AKAP8L, VPS4B, STAU2, RAPGEF2, ACO2, ROBO3, HEATR5B, GCC2, LST1, VWA8, TREML1, CYTH1, NBN, COLQ, NME6, NHEJ1, ATXN7L2, S100Z, CD180, DEF6, SELENOI, ARHGAP15, DFFA, RNF166, NIPAL1, RILPL2, HCLS1, MMACHC, LY86, UBR3, HNF4G, PGF, GYPC, PHF11, PAAF1, EGFR, NBEAL1, CYP27A1, INKA1, DLGAP1, ECPAS, SERINC3, RASSF5, FLCN, GAPT, OSCAR, HLX, NCKAP1, ARPIN, NBPF3, RNASET2, MED14, PARP4, CTR9, WAS, NFKBIA, ZNRF3, KIF20B, SNAI3, ZBTB25, MMP17, ALDH6A1, CD3E, SUGCT, RETN, GZMA, PYM1, MYO7A, SH2D3C, RRN3, C1QA, CBLL1, FKTN, SLX1A, KYNU, FCER1G, ATP8B1, SMAP2, LONP2, SMYD5, COX10, MCUB, N4BP2L1, UBQLNL, LARS2, POTEF, IFT140, DAGLB, JDP2, NRG3, NAALADL1, AKR1C4, RAB3IL1, NARS2, IGSF6, VEZF1, UNC119, CFP, ADCY9, ASAP2, EAF2, HUWE1, ALOX5AP, TTC27, CHMP3, GFM2, CCL19, COX7A1, ETFDH, ZNF630, GNL3L, LINGO1, FBXO11, ZNF770, POFUT1, ZSWIM9, IARS2, CAMP, SBSN, DDX18, SLC25A15, KIAA1143, TDRKH, PRAM1, VIM, USP1, KMT2C, SIRPG, ARHGDIB, GOLGA1, CROT, IPO7, HSPA9, SASH3, DOK3, HCST, PDCD11, BATF3, CERT1, CXorf65, HSD17B4, RIF1, POLA1, CKAP5, RHOH, MARK2, TMEM131, TLR2, RFC1, NUP160, C19orf18, IL31RA, CACNG7, AGGF1, DYNC1I2, VPS13D, MTREX, MYO1H, YJU2B, MCEMP1, OR52N4, KDM4A, ITGB2, FUT7, TYROBP, EXPH5, GRHL3, USP8, SCARF1, RAD50, XIAP, RSPH10B, KANSL2, FAN1, DNAJA3, CANX, FADS3, CCDC42, AP3M1, SPTBN1, VWCE, CYBC1, LZIC, ROCK2, FOXO4, CHMP4A, EARS2, DZIP1L, CSE1L, RHD, RPRD2, SPINK13, FAM193B, CCDC74A, UGT2B10, SEPTIN4, RASL10A, ATP6V0D2, CREBBP, MCFD2, NCOA6, IL4, DENND3, SIGLEC14, TSC22D3, SH3BGRL, PDE1B, ACER1, NDRG3, NUP155, PTPN3, DAPP1, ZNF766, STX11, RPRD1B, RALGAPB, DNAJC11, LAPTM5, BLTP1, SMG1, GPSM3, WDR35, TAF2, LSM14B, CLEC1A, EGFLAM, SUSD3, ZFP64, AGXT2, EIF5B, RFTN1, MMGT1, SLC30A5, ACKR5, CD40LG, NCKAP5L, NIPBL, KMT5B, CCDC17, AIRE, ZFP69B, BDP1, DOK2, ALG11, SPAAR, RBM12, BRPF3, TRMT61B, GIGYF2, BCL9, FOXRED2, RUSF1, CEP295, PDS5B, CNOT6, COPZ2, ZRANB3, PMCH, LSM10, MATK, CD247, TNFRSF1B, SERINC5, UBA1, AP3B1, PGAP2, LAT2, SIK1, ZNF671, CLDN5, ITGAX, BAZ1B, SNRNP200, FAM78A, DROSHA, NOL10, GLYR1, NBAS, CD33, PHOSPHO1, F2RL3, ZNF616, ZNF41, RBP7, IGFLR1, UBAP1L, OCLN

Column: jcav12p2122s2.xlsx-Table_S7-Table_S7_Differentially_expressed_genes_between_low-_and_high-UXT-AS1_expression_groups; jcav12p2122s2.xlsx-Table_S10-Table_S10_Multivariate_survival_analysis_results_of_DEGs_between_low-_and_high-UXT-AS1_expression_groups
Caption: Supplementary tables  Click here for additional data file
Genes (309): RBP2, TACR2, SRD5A2, CDH26, ANKRD33, SFTPB, GUCY2C, SLC18A1, AIRE, IL13RA2, TINCR, DDX53, MAB21L2, GP1BA, CLEC3A, DLK1, SLC5A8, ADAM2, PSMA8, UGT2B28, ABCC2, CSAG1, GRIP2, ADH4, ENPP7, DMRT2, ATP12A, FCAMR, PLEKHG4B, AICDA, MUC21, ALPP, RTL1, SSX1, ITLN2, LHX5, S100G, CYP4F22, ZNF750, APOA1, RGS9BP, DSG1, A2ML1, GSDMC, IGF2, CFAP141, ATOH1, NEUROG3, HOXC13, COL9A3, HPSE2, CEACAM8, STMN4, CD79B, ISX, DES, CTSV, CEND1, MAP3K19, DEFA5, PIP, SYNPO2, NXPE1, IL36B, SPINK4, TPSG1, DUSP9, AKR1C4, FADS6, MAGEA6, FAT2, CRLF2, LIPF, GSX2, ACTG2, FOLH1, CBLN1, SERPINB13, SNCG, SCGB2A2, TUBA4B, KLHDC7B, SI, PAEP, SMYD1, FCGBP, BTLA, ATP6V0A4, MKRN3, CD22, OR1N2, FDCSP, SBSN, MAGEA3, WDR49, SLC39A2, NOTUM, ZG16, BLK, PVALB, MYOCD, SLC26A3, FCRL1, SPRR2A, STRA8, PLAC1, HSPA6, GALNT8, CYP3A4, LINGO3, SYNM, SFTPC, SOX8, SLC10A2, NEUROD2, TTC29, SERPINA9, AMY1A, UGT3A1, DEFA6, ITLN1, CSAG3, SLC2A4, ANKRD30A, MYH11, ID1, NCCRP1, TRPA1, PAX5, KLHL32, MID2, GAST, ANKRD45, CA6, MALRD1, PLA2G12B, CAMP, TMPRSS11A, AZU1, RETNLB, CFC1B, CLPSL1, NKX6-2, MT1G, KLK15, XPNPEP2, SPIB, VPREB3, TMPRSS15, HAND1, MLN, ZNF114, C17orf78, C11orf16, NTRK1, CYP2F1, TMEM252, APOL5, S100A7, TMEM278, RASGRP2, UPK3A, ANKRD34B, TMEM229A, REP15, GREM2, MYADML2, KEL, ACP7, TEX55, SPDYC, FCER2, UGT2B17, CGA, CD5L, YBX2, LRRC26, SPRR2E, NXPE2, SPINK13, KRT20, B3GALT2, LRRTM1, ABCG8, TUBA3C, ALPI, GPA33, TF, SLC6A2, C8G, KLHL14, PCP4L1, CHST5, CD79A, CFAP144, MMP3, SCGB1D2, FABP1, DMRT3, MT1H, APOA4, INSL4, OTOP3, TGM4, CLCA1, URAD, ZP2, STAP1, CKM, GPR15LG, CD19, MYBPC2, TNFRSF13C, SLC28A2, SRRM4, CD177, BPIFB4, PPBP, CLDN6, PENK, BFSP2, SLC28A1, FOXE1, TBR1, TIMD4, PRR9, BMP3, SMPX, ASAH2, BPIFA1, AFP, TNFRSF13B, MT4, PRSS33, PNCK, SNORC, P2RX5, TSPYL6, CNR2, PMCH, ADGRG4, MS4A10, HSPB3, UGT2B10, TYRP1, TCL1A, KLK12, COL11A2, SHISA8, UPK1A, HES6, FABP2, C6orf58, XAGE2, FCRLA, HP, MYRFL, MAGEA10, CLXN, HEPACAM2, LCT, PSG5, SRARP, TPH1, GIP, PROK1, TRPM8, UGT2B11, STUM, APOB, MEP1A, CCDC60, FCRL4, SCGB3A1, NTS, TMEM40, ABCG5, FCMR, TBX4, CASP14, ADH7, TMPRSS11E, MUCL1, APOBEC4, RIMS1, CYSLTR1, CDX1, KLK5, CTCFL, MTTP, GRIN1, NIBAN3, MGAM, MAGEA12, FGF19, CFAP77, CCL24, CCR7, ALDOB, WDR38, CIMIP1, DPPA2, VWC2, INHA, NPPC, CHRM2, MEP1B, MAGEC2, FABP7
